Paper: PMC12697242
Gene lists read by software from the paper's tables and supplementary files (Rummagene). Names were converted to human gene symbols, whatever the organism studied; row order is not kept.

Column: ETJ-25-0083.nxml-Table_2-Gene; ETJ-25-0083.nxml-Table_2-Ensembl_ID
Genes (11): TMEM47, LYVE1, ENTPD1, ITM2A, HK1, SOD3, FXYD6, MAPK13, HBB, TGFBR3, AKIP1

Column: supplementary_materials.pdf-0-Gene_symbol
Genes (33): HSBP1, SYNM, HK1, HSPA5, TGFBR3, ZNF22, IPCEF1, CPQ, SYBU, LMOD1, CLCNKB, FHL1, TMEM47, TFF3, MAPK13, GNA14, LYVE1, MLLT3, FXYD6, ITM2A, HSP90B1, PLP2, CSRP2, CA4, KDR, NAP1L2, LRP2, STARD13, CRABP1, PKIA, AHNAK2, SOD3, SDC2

Column: supplementary_materials.pdf-1-COLEC11
Genes (31): TPO, AKAP12, PRUNE1, NUCB2, ENTPD1, NMU, SFXN3, VANGL1, DEPTOR, SLC26A4, FABP4, ENTREP1, TXNL1, FCGBP, AKIP1, GNAI1, ZFPM2, SORBS2, GHR, HBB, ESRRG, TFPI, PLA2R1, EFEMP1, CD302, MMRN1, AGTR1, ARHGAP6, IQGAP2, CTSA, ALDH1A1
